Paper: PMC9168625
Source: Rummagene, which extracts columns of genes from supplementary tables. Genes are given as human symbols even where the study used another organism, and not in the table's order.

Column: mmc9.docx-0-Gene
Caption: Supplemental Figures S1–S13, Tables S2–S4 and S6–S8
Genes (5): PIGO, PIGG, PIGN, PIGT, PIGA

Column: mmc9.docx-1-Gene
Caption: Supplemental Figures S1–S13, Tables S2–S4 and S6–S8
Genes (7): SLC30A7, PIGA, SLC30A5, PIGT, PIGN, PIGG, PIGO
